Paper: PMC8750687
Source: Rummagene, which extracts columns of genes from supplementary tables. Genes are given as human symbols even where the study used another organism, and not in the table's order.

Column: cancers-14-00260.nxml--Transcription_Factors
Genes (5): BCL6, FOXP3, GATA3, IRF4, TBX21
